Paper: PMC8988166 (part 1 of 2)
Source: Rummagene, which extracts columns of genes from supplementary tables. Genes are given as human symbols even where the study used another organism, and not in the table's order.

Column: EMMM-14-e14841-s007.docx-0-ASCL1_ChIp-seq_Augustyn_et_al
Caption: identified (such as the antiapoptotic regulator BCL2) as neuroendocrine differentiation markers in SCLC (Table **EV2**)  Table EV2  Click here for additional data file
Genes (71): DIRAS2, ISG20, PLXNA2, GSE1, SVIL, SETBP1, FOS, RPS6KC1, PFKFB2, TTC13, ETS2, MAP6, SPPL2B, NUAK2, NAV1, RAB3B, TMEM61, CACNA1A, FBP1, KDM4B, DOCK10, KSR2, ERO1B, CRIP2, SLC6A17, ZBTB20, NPTX1, SH3BP4, TOX, FOXA2, DGKB, SMOC2, ASCL1, WASF2, ZBTB40, ECE1, SCN3A, DMPK, BCL2, INA, CNGB1, CAPS, SLC36A4, NR0B2, IRF2BP2, NKAIN2, RNF11, PTPRN2, CAMK1D, FOXC1, TOX3, ID4, ZNF516, SCN2A, KRT7, ST18, TMEM255B, RGS12, DUSP6, DGCR2, GRP, SELENOW, TSGA10, LYPD1, PCNX2, SEC11C, GCA, RNF183, DOK6, ZFHX3, ID2

Column: EMMM-14-e14841-s003.xlsx-DMS-53_ctl_vs_siASCL1_ctl-id
Caption: Source Data for Table 2  Click here for additional data file
Genes (1620): RFC3, CCDC112, ARHGAP29, MZT2A, NDRG1, ATP6V0A4, POLE, ANLN, EXPH5, MRPL48, NRGN, FOSL2, DDX11, TULP4, BIRC5, EXOSC8, ARHGEF39, TRAM1, HP1BP3, ALDH7A1, DHFR, TOP1, THEM5, ATP7B, NLRC5, MTHFD2, LMO7, AURKB, FAM43A, CRLF1, MSH2, ID3, ANAPC11, RAD17, SLC20A1, SLC6A3, ABHD2, HYCC1, TTK, POLE2, BROX, EFNA4, H1-0, SERTAD4, ANTXR2, PARVG, FAM91A1, COX5B, MAP7, FAM133B, PIM1, RND3, ASAH2B, USP1, DTWD1, LRRN1, LAMP3, TRIM36, NACC2, RIMKLB, ASF1A, DUSP16, SDC2, KIF15, RUMY1, CHST1, MKI67, PDE11A, ST14, TNFAIP8, FBP1, CIT, NOTUM, SUZ12, CDC23, GINS1, METTL5, CEP76, LRRC8A, PHF5A, KITLG, SULF1, ITGB3BP, ZNF703, DHRS2, PGM5, TNFAIP3, CBX5, GTF2E2, HNRNPAB, IFITM3, NETO2, PLAAT3, SUCO, PELI1, TLE1, STK32B, LIMA1, MPZL3, PLEKHA2, MALT1, SNTB1, BUB1B, CDK1, SEPHS1, SP4, TMEM243, SC5D, IDI1, CDK17, CACHD1, YAF2, KANSL2, HMMR, UBE2I, KIF4A, TLE4, SLC8A3, ACOT7, MANSC1, TP53BP2, ALYREF, HES4, ELMOD2, LBH, GPSM2, MAP3K20, CENPE, NR0B2, TEX101, RASAL1, IL17RB, CRLS1, MIS18A, MTFR2, NT5C3A, FBXO32, TMEM125, CPED1, SDC1, TCIM, REXO5, BRI3BP, TMEM160, MFSD2A, PHIP, TBX10, PRPS1, TWSG1, ASNS, CNTFR, SLC30A3, CAMK2N1, RNF186, KIF18A, EPHB2, SOCS2, DNAJC10, GPCPD1, BARX1, CENPM, ENTPD2, FGFRL1, GUCY1B1, DNAH14, MAPK4, NAB2, FGFR1, FIRRM, GLCCI1, TRIT1, FAM13A, CYB5R4, BEGAIN, RYK, CSRP2, CDT1, GRIN2C, PAQR8, DDIAS, TMED7, RUNX3, GRP, GALR2, ARPP19, MGST3, IQCN, FAT3, KATNBL1, LIN7A, TPM1, DCLRE1C, PSPC1, GAS6, ENTPD1, ZBTB14, CKAP2L, ISL2, SMCHD1, RESF1, HES6, CLDN1, EPHA2, PIGN, AGAP1, SORBS1, TGIF1, PITPNM2, CIP2A, SLC38A8, REST, E2F1, EHF, XKRX, RBAK, TEAD2, CRY1, HNRNPA0, DCLRE1B, HPSE, BARHL2, SMAD1, RAB20, THUMPD1, PHF10, PLA2G4F, HNRNPH3, RNF103, MAK16, MIS18BP1, WDR76, SATB2, PAK2, MYBL2, NEDD1, DNMBP, MAP4K5, ERCC6L, NUDT21, DENND4A, MED21, ZNF850, DIAPH3, LPGAT1, ACAT2, NABP1, TMEM237, SPECC1, STEAP1B, KLF9, RAD51AP1, ATG9B, SP8, GJB1, FAM89A, GPR37L1, STAMBP, NDUFB11, DSCC1, TFDP2, PTTG1IP, ANKRD52, E2F7, HSBP1, PSAT1, ANXA3, SIX1, ICOSLG, VWA5A, OPRD1, FEM1C, MRE11, SNX24, L3MBTL3, RASSF6, REEP3, SMN2, ESYT3, PCGF5, F11R, TLNRD1, MDGA1, CNTN4, TERT, PTBP3, AMD1, PTGER4, PGAP1, XRCC2, NAV2, KIAA0930, ARHGEF10, ANKS1A, LRRC75A, KATNA1, CENPU, PMAIP1, MRPL32, NANOS1, VRK1, SEPSECS, ACAP2, TUBB6, DR1, SHCBP1, MEIOC, TMEM63A, HYLS1, ENPP3, MYBL1, VPS26C, SCN7A, TRPS1, SLC45A3, PRELID2, ADA2, TEX2, SYPL1, SEMA6B, LOXL2, PYROXD1, NCAPH2, PDIA4, DNA2, EMP2, MID1, FKBP2, CDH2, NDUFV2, RAB27A, CEP192, GPT2, PTPN14, CKS2, CCNA2, GTSE1, CEP295, HOMER1, DCK, EIF4A2, SEC63, MAB21L4, CDKAL1, RALB, TMEM204, HSD17B6, WWC2, HOMER3, NFIL3, DEK, TIMP2, HES1, CHTF18, DCBLD2, SMPD3, TPST2, PDE2A, TXLNG, NOPCHAP1, RACGAP1, DPYSL5, TM7SF3, FANCB, PBK, CEP135, SGO1, NFKBID, GUCY1A1, SLF2, NCAPH, PIWIL1, HMG20B, GABRR2, GPR19, PPP1R15A, B4GALNT3, USP31, KLHL7, LHX5, BDNF, TMEM70, ZMIZ2, ARAP2, BARD1, TUBA1B, COL4A2, SIRAL1, JPH1, NES, KDM7A, MNS1, RAB3B, BTG2, SPRYD4, SEPTIN10, ADAMTS17, MGST1, SNX5, GSTA2, THBS2, PITX2, ZBED5, TMEM106C, ZNF519, RRM1, MCMBP, DLL3, HIP1, TESK2, CEP43, MT2A, ALG6, DLGAP5, ZWILCH, NPTX1, MAD2L1, KHDRBS3, CNTNAP2, JUN, C4orf50, RNF19A, SNX11, GJB2, DEPDC1, TENT4A, KCNN2, SMIM13, MEX3B, RAD54L, MBNL1, UBE2B, STK32C, RNF187, TRAIP, INHBA, NRCAM, CSNK1A1, MVB12B, RAC3, CLNK, TRIM59, AOPEP, PXYLP1, MAF1, ZNF714, ITPKA, FANCD2, FOXB1, ZC2HC1A, TP73, LEMD3, INPP4B, RAPGEF5, DSP, RAB30, EGR1, CHKA, SOX2, NOS3, ONECUT2, MYO5C, XPO1, MMP10, ERO1B, SLC38A1, RPL39L, TCF4, ZNF93, DAAM1, TDRD12, GRK2, FUT3, TGFA, PURB, SKAP1, LSM3, SIPA1L1, ASTN2, SLC12A2, NKD1, DEAF1, TBPL1, MDM4, SLC6A13, ESCO2, EXO1, NUDT14, SCD5, OSBPL5, LIN9, RIC8B, EFCAB11, CLK4, TYW5, DDRGK1, MYL12A, IGF1, SACM1L, EIF2AK3, KCNK6, TMEM71, MAL2, FBLN7, PPP1R2, SH3GLB1, WDR27, P2RX4, SRSF3, OR51G2, POLD3, UBE2A, EIF5, NDC80, HMGB2, LZTS3, UBTD1, ZYG11A, G2E3, RGS3, TOP2A, LYST, LMX1B, SAXO5, ATF5, RORA, CHST7, ZNF598, LSM5, GADD45A, KNTC1, GAB3, PHLPP1, HSPB1, MCM7, PRDM1, COL3A1, LAMC2, UBE2T, TNC, AVIL, THSD4, ELMO1, RALY, TUBB2A, PHACTR3, SIAH1, CALML3, AGPAT5, SUV39H2, INA, NUDT4, ZACN, DNAH17, RMI2, TTC19, BRIX1, MYCL, OSBPL8, GJA1, PNPLA7, ATG4B, CTSV, SV2B, TTC39C, CLIC4, SPC25, PAIP1, TENT4B, TRIB2, GTF2H3, PPP1R14B, CHML, VASH2, GPN3, TMSB15A, ZNF286A, TRPM8, PPM1G, VWA2, FUCA2, KDELR2, FAM135A, CCSAP, AP1S2, LOC122539214, SLC52A3, RWDD4, CCDC14, FLNA, LRRC58, KLHL35, SMC6, SNAI1, FABP5, SINHCAF, ENTPD8, DCAF17, GLRX2, SYNJ2, FADS2, CYCS, SPAG5, CSTF3, SKA2, INCENP, GFRA3, NDC1, SDR16C5, ACSS3, TPBG, NEIL3, GBP2, GUCY1A2, ZNF511, TACC3, MZT1, GDA, MFHAS1, FAM76B, PCSK6, SHB, KLHL24, NTAN1, PSMG1, RBMX, ASPH, HECA, TUBA1C, NEK2, SHISAL1, GINS2, TNFRSF18, ITGA6, LGR5, FANCI, PID1, KCNH8, ZNF799, EFR3B, SRRM4, ESPN, LGALS3, CALB1, AOC3, MMS22L, MOB1A, B3GNT5, RBBP8, GAS2L3, ING3, LRR1, SCML1, CENPA, CR2, ASAH1, TRIM29, CHRNA9, CAPN2, DCAF4, HMGN2, GRAP2, PIK3CA, ZNF706, LSR, CCDC18, SACK1F, PCSK9, BET1, GINS3, MYH14, RECQL4, ASAP2, FZD6, SACK1D, TWF1, CDCA3, BNIP2, PTTG1, SPC24, LARGE2, KBTBD11, AIDA, SPTA1, ZNF510, POLA1, PAPPA2, APOBEC3B, NR0B1, SLC25A24, ALDH1A1, AZIN1, KDR, MCM10, NARF, FANCA, SKA1, ARL5A, RASSF3, REPIN1, PTPRU, UHRF2, KLF13, COP1, POC1A, WNT16, SLC15A3, RUMY2, AHNAK, MYL12B, PROX1, HTRA1, BLOC1S6, ZNF451, RPA2, TNNC2, ANP32B, CXCL1, TMEM258, ASF1B, UACA, GAL, DNAJC9, OR51E2, DRP2, FBXO45, CLGN, RFLNB, SPRED2, MAN2A1, MCTP1, CCND2, MCM4, TG, PTCHD4, TRPV4, TRPA1, ZNF367, PHLDA1, HIP1R, CENPL, TMEM97, IL17C, KLF6, NUDT1, KREMEN1, SLC38A11, TMEM64, TMTC3, UBE2C, PTN, GLYATL3, GAD1, ID1, SOS2, PIGU, CSRNP3, CDR2, AXIN1, MEX3C, UBTD2, RFC5, GALNT18, SLC7A11, SHANK2, GMNN, METRNL, PROM1, TK1, MTURN, TMC5, CENPK, PPP1CB, ATP1B3, DSE, GALNT2, TNFRSF19, NECTIN1, RAI14, CDKN2B, TRPV3, IGFL1, SERTAD1, CENPW, SLCO5A1, PRICKLE2, WLS, ASCL1, CKS1B, FGFR3, HMGN1, MRGPRE, TXNDC12, KCNF1, CDKN3, EGR4, COTL1, LSM4, NUP37, C6orf141, STK17B, MTCL1, SMC2, CHEK1, ABCD3, FOXI3, MSH4, ZBTB1, SKP2, DECR1, PEX26, FZD10, PRKRA, NUAK1, CRISPLD2, ASPM, NEURL1B, TNIK, BTBD1, CCDC150, GEN1, MSI2, DYNLT3, OTUD3, STIL, HPCAL4, RNF144A, AGPAT3, BCL7A, KIF23, ORC1, ANKRD22, TROAP, AKTIP, ELAVL3, RANBP1, RMI1, KLK1, DBF4, PON2, DNMT3B, ARL4C, WDFY4, TMEM62, FAM107B, ZNF829, DUSP10, RHEB, HOXD9, GATA2, SLC67A2, HMGB1, ADM, RDH10, RAB1B, DERA, EIF4E3, NPHS1, SLC4A7, SLC25A30, JMJD1C, LRP12, POLE4, MMP26, PDLIM1, LCN15, SMC4, TEDC1, ZMPSTE24, BRCA2, KIF2C, RRM2, RPS20, SESN3, LAPTM4A, KIF20B, CDC25C, MEX3D, NRN1, STC1, S100A10, TMED5, MAP7D2, PLD6, P4HA1, CLSPN, RBM4, STX12, KBTBD2, BUB3, MRPL42, SFPQ, RASGEF1B, CACNA1F, PLEKHG1, FAM163A, RUNX1, EXT1, SCEL, RCCD1, TMEM200B, AURKA, ELF4, BTG3, TSPAN11, MGME1, ICA1, EFHD1, ARK2C, PPIC, UNC93B1, WDR62, GSDMA, ZBTB7C, AKAP12, ANP32E, MCM3, PARPBP, IGFBP5, ACYP2, UBA5, KIF20A, KIF11, IKBKB, ANKRD12, ARPC4, NUF2, SPSB1, TMEM256, TRIM2, ZBTB38, PKMYT1, XXYLT1, FBXL5, MCM2, UBE2S, INHBB, MBNL3, PWWP2A, RASGRF2, PCNA, SEH1L, DNAL4, BMI1, NEK3, FRMD5, SLC17A5, FGF18, EYA2, GLO1, DPYSL3, ACVR2B, STARD4, TOPBP1, ANO6, HELLS, TMEM123, NFIB, RMC1, EMC9, HAUS1, KIAA1191, SYNE2, LHFPL6, CKAP2, ZNF43, TGFB3, HDIP1, PBX3, ABLIM2, TSEN15, SH3GL2, POLQ, MELK, KCNH2, RGL1, CELSR1, CDC6, SPOCK2, SLC12A7, THSD7A, SEMA3C, KLHL41, SPNS2, CDKN1C, DUSP8, FAM111B, SOAT2, ETV4, CCNJ, KIF26B, RAD51, ZNF121, CCNB2, MPZL2, PKHD1L1, SKA3, RAB5B, DISC1, DMPK, RAB11A, GSDME, SEMA3A, TONSL, LIN54, SETD7, CNOT8, DCAF4L1, HDGFL2, CHL1, ZNF431, NAXE, SGIP1, ATP5PF, PCGF3, PRR11, SLC25A40, CCDC90B, CDCA5, PANK2, H2AZ2, ENTPD5, AKR7A3, DNAJC1, GJC1, MORC4, SLBP, TMEM154, GPR50, CABP4, ARL6IP1, CGAS, SUMO2, CPSF6, MYOF, TCF3, SMC5, CCNF, NOTCH1, RNF38, ERFE, BUB1, E2F8, CNIH1, KCNJ11, TEC, STRA6, ADCY5, SERPINH1, TREM1, BCAT2, ORC6, PLPP2, RUMY4, SKIL, CXCL8, RAD9B, TRA2B, SHMT1, ATP6V1C2, SLC4A11, BAIAP3, LARP1B, DCAF15, SLFN13, HAUS6, HAT1, SMYD2, ZGRF1, ERVMER34-1, GRHL1, ARHGAP11A, TSPAN5, CDC45, FHOD3, RFC4, ANKRD13A, TMEM170B, PPIL3, FHDC1, SLC25A34, FAM149A, AUNIP, EME1, CBX1, RABEP1, HK2, LMNB1, NREP, STRIP2, RIN2, HDAC9, TPX2, CEBPG, SULT2B1, LRP3, TICRR, DDX20, ATF3, KNL1, SLFN11, SLC25A48, DNMT1, SELENOW, TMEM47, FOXM1, CDC7, RINL, SLC38A2, SFXN3, TSHZ1, YWHAQ, CPLX2, CENPF, STMN1, PHF8, UBE2D1, KCNMA1, KLK15, YEATS4, TRIR, IER3IP1, PHYHIP, NCAPG2, ATG16L2, INSIG1, SH3YL1, TPH1, KIF14, MOB4, RTTN, KCND3, CHAF1B, MCM6, CALCA, MT3, MARCHF3, LTF, LZIC, LUC7L2, DONSON, FERRY3, C9orf40, PDE7A, SNRPF, ARB2A, NAE1, BAZ1A, CDCA8, NUDT8, TNFRSF12A, RBP7, UBE2W, ZNF195, GAREM1, PXDC1, IQGAP3, PIF1, SPDEF, SARAF, WDHD1, FSTL5, SEMA6A, SMS, CDKN1B, PAWR, CREG1, PFKP, MTMR6, DUSP6, ZNF695, PANX1, ENAH, GPR152, SNCB, RAB17, SMIM31, FN3KRP, CARD19, DESI2, PARP2, NOTCH2, SNRPG, BTAF1, PRLHR, NDUFC2, LONRF3, PYCR2, MCM8, GSTT2B, GULP1, GPR180, LRRCC1, SLCO3A1, BLM, LAMA4, FAXDC2, KIF5B, FAM32A, KCND2, CDKN2C, PGBD2, CLPX, MASTL, KRT40, VAV3, VCPKMT, ZNF71, FKBP9, BMP6, PDK3, RAD18, CARHSP1, CAVIN3, CAVIN2, CCDC85B, PRSS27, MPHOSPH9, KLK12, SGO2, HAUS3, KAZALD1, CALCB, SNRPE, MEX3A, KIF18B, TPM4, OXCT2, PPP2CA, DCBLD1, ARPC5, HMGXB4, AP1S3, LRRN4, C3orf70, LEF1, MARVELD3, CRACD, DMBX1, FLT3, GRM8, ZNF644, SH3KBP1, CEP57, RNF227, SOCS3, RTKN2, SAT1, SYTL2, PLEKHH2, HJURP, FEN1, SLC25A25, ZNF738, STK26, MBLAC2, CORO1A, BCHE, NEK7, CD59, SSX2IP, RIPOR3, ID2, PSIP1, EIF1AX, ZCRB1, RNASEH2A, GPR6, CEMIP2, SMC1B, CHAF1A, CCNE2, TUBB2B, NCAPG, PSMC3IP, C2orf69, NOTCH3, SP5, ZMIZ1, SIPA1L2, GDF15, CCDC126, BRINP2, B3GNT2, MPP1, KIAA1958, CENPN, KNSTRN, YWHAG, ATP2C2, POLA2, PDAP1, ZMAT4, TYMS, CDK2, PLAG1, HERC5, NSD2, ALDH1A3, ATAD2, XIAP, HACD3, MOXD1, RBL1, GOLT1B, ECT2, SKI, NUDT15, UBA2, NELL1, ERI1, MYB, ZNF292, IGFN1, ZDHHC20, SLC2A12, PRIM1, GPRIN1, UBE2E3, GCA, C1QL1, FOXN2, ZNF92, ACBD7, CREB1, C1GALT1C1, CTNNB1, FSCN1, MACC1, WEE1, RCAN1, ISG20, XKR4, SOX4, BRCA1, RTRAF, BTBD6, UBE2J1, FGD6, G3BP2, SMOC1, FAM222B, DEPDC1B, CAMK2B, SAMD4A, JAG1, COL4A1, SMOC2, KRT15, MPZ, SH3BP4, SYCP1, GPRC5B, ENTREP1, PIP4K2A, CDC27, RBBP4, WASHC3, CEP55, CREB5, VSNL1, CSE1L, YBX2, INTS6L, FST, STXBP5, TFF3, HLTF, PTPRM, CMPK1, LAT2, NUP58, ANXA13, ZBTB33, IFT140, HLA-F, ANXA2, ZNF107, PCLAF, FAM171A2, HNRNPF, PPP1R14C, B3GALT6, FBXO48, ANKRD10, PIMREG, IMPA2, RIPK2, PAN3, CEP15, B3GALT2, PEPD, DTYMK, KRTAP5-1, CACNA2D3, ETF1, PTF1A, TMSB10, CHEK2, TMPO, OLAH, SERPINB8, NIBAN1, PTGS2, BRIP1, CENPH, GABRA1, PADI2, PREP, NUSAP1, CALM2, BAALC, SOX11, GRAP, POFUT4, MND1, MRPL4, NEMP1, TNFRSF1A, SLF1, FIGNL1, EPCAM, ZNF331, FAAH, F8, PPP2R2B, NDUFAF5, SLC35D1, NUP155, TFDP1, CUTC, SREK1, ZNF569, PERP, LRATD2, MTBP, RHNO1, TTC9, SANBR, CYB5A, TMEM61, CDKN1A, TMEM51, AKR7A2, NSMCE4A, NPTXR, PLA2G4A, SCNN1A, TBC1D5, PUS7L, RASD1, TRAPPC3, BACH2, AUP1, TCF7L2, DTL, ZNF732, MCFD2, HASPIN, SSTR1, SPIN1, PLXNA4, TUG1, NKAIN2, CEMIP, CABLES1, SASS6, LRRC40, SVIP, ITGA4, BTG1, ZWINT, TMEM80, RAD1, KDM2B, USP37, PRC1, NFYB, CENPI, INPP5J, SRGAP1, POU2AF2, E2F2, KCNQ5, ZNF165, ARL5B, RASSF8, PLEKHA8, KPNA2, DLL1, PDZD4, SPCS3, MYH15, CCNYL1, TMEM106B, CD9, KCNG3, P2RX2, AASDHPPT, GGH, DPY19L1, GFI1, DCLK2, RAD23B, GNAI2, TBC1D4, MAFA, IPO11, TPD52, GLMN, TNFRSF10B, LDHA, RFC2, ZBTB7B, CBFB, CADM4, SLC6A18, OTUD1, CERK, GPC2, TET3, EZH2, NEK6, OIP5, GALNT7, PLAU, ARL4A, SLC39A6, CCNB1, C6orf120, ITPRID1, PLEKHD1, HS3ST2, HMSD, PCP4, KCNK1, KIF22, PRRG4, GMDS, SACS, PGM3, PDIK1L, MMP15, CD46, PALD1, SCN3A, FAM111A, DDT, ARL6IP6, ZNF257, SLC11A2, RECQL, ATAD5, FOSB, PHF6, LAMB4, TCHH, DNAJB11, HPCAL1, SLC16A1, GNG5, FBXO5, CPAP, SERPINI1, HAUS8, MNAT1, PDIA5, ATP10B, UGCG, CAPN8, IDH2, DYRK4, ALPL, PTGES2, CDC25A, PLK4, ARL8B, PLEKHA1, GALNT3, MIGA2, TRIP13, SAPCD2, LYSMD3, SRP9, CBLN2, H2AJ, LDLR, CBFA2T3, MAPK6, LETM2, OCIAD2, ID4, ARMH4, PENK, PAFAH1B3, ZNF678, RAB10, LIG1, LAMA1, GFOD1, ATXN7L1, SLC38A4, HEXIM1, TEX15, OARD1, CDCA2, FAM178B, RPA3, POT1, EEPD1, PRKAA2, PTHLH, DYRK1A, NFYA, PAFAH1B1, TBC1D1, ADISSP, SHISA2, H2AZ1, SEC61G, DTX1

Column: EMMM-14-e14841-s003.xlsx-DMS-53_ctl_vs_siASCL1_ctl-symbol
Caption: Source Data for Table 2  Click here for additional data file
Genes (1622): TRIM29, DCBLD1, ANXA13, SLCO3A1, KNSTRN, CBFB, TRAM1, FBP1, POLA2, SYPL1, CLK4, KLHL35, POLE, CORO1A, STK32B, UGCG, MMP15, RPS20, FOXB1, ERO1B, GPC2, CCNF, TMSB15A, FOSL2, CENPN, E2F8, GALNT3, KREMEN1, UBE2W, CYCS, PDE11A, PRELID2, SARAF, LAMC2, ZGRF1, RABEP1, TTC39C, GSTT2B, VRK1, KLK15, PCGF3, KNL1, CALML3, LIN9, SYTL2, CDKN1B, HJURP, SLF2, KIF22, SCML1, ERCC6L, SMAD1, COX5B, DCAF15, NUDT4, LDLR, ZYG11A, HLA-F, SPSB1, ADCY5, NEK7, SPECC1, UBA5, KDM2B, NIBAN1, OTUD3, MPZL2, PWWP2A, ZNF678, ZNF519, GPR180, ZNF829, ELAVL3, MAB21L4, HMGN2, NTAN1, FAM171A2, TROAP, GOLT1B, LETM2, GALR2, HES1, KLHL7, MRPL32, ATP6V1C2, CELSR1, HEXIM1, TTC19, PHLDA1, SP5, BRINP2, HIP1R, LOXL2, LGR5, CREG1, RFC3, DLL1, DNAJC1, IER3IP1, GULP1, KBTBD2, SMC5, ARB2A, ZNF292, SHMT1, ATAD5, INPP5J, ADISSP, PBK, PKMYT1, CCDC112, TSPAN5, TPH1, NPTX1, FZD6, FAM43A, NSMCE4A, SORBS1, NUDT21, STRA6, RASAL1, RTRAF, BMI1, KIF20B, TSPAN11, TMEM70, SLC52A3, CABLES1, TNNC2, NT5C3A, SNRPE, ENTPD5, PPP2CA, LSM3, DYRK4, RNF144A, FIGNL1, MAL2, CEP57, VPS26C, RMC1, PSPC1, MAPK4, OTUD1, WEE1, PERP, PLXNA4, DNAH14, ARPC4, KIF23, NSD2, KLK1, CACHD1, TMTC3, BARD1, NCAPG2, GSDMA, ORC1, TFF3, ID4, DDRGK1, AP1S3, PTTG1, GDF15, GAS6, TMEM71, CRLS1, TRPV4, CSNK1A1, SLC38A1, LMNB1, EPCAM, NCAPH2, CNOT8, TNFAIP8, UBE2C, AP1S2, XPO1, TOP2A, GLCCI1, CPSF6, ZNF431, HDAC9, PLAG1, MPP1, LRRN4, CDC27, CLIC4, TRIB2, RAB1B, MTMR6, CRLF1, HAUS6, SLC25A25, PRLHR, PNPLA7, POLQ, LIG1, MND1, KNTC1, NR0B1, HS3ST2, ARAP2, GPRIN1, PDK3, RTTN, DCAF4, ASF1A, PDLIM1, CENPF, MIS18BP1, COTL1, YAF2, TNC, SMPD3, FANCA, UNC93B1, SPTA1, USP31, TYMS, STARD4, CCDC126, ARL4A, ID1, STIL, RUMY4, SANBR, PDZD4, PLEKHH2, B3GNT5, AKAP12, RGL1, ESPN, FOXI3, EMC9, ZBTB7C, RBL1, C4orf50, CDK17, PIWIL1, RIMKLB, SLC8A3, SETD7, CYB5R4, NUDT8, RASSF6, CLNK, TRPA1, LONRF3, CHTF18, HMG20B, YWHAQ, DRP2, LRRC75A, ATP7B, PLAU, PPP1R14B, TK1, WDR27, ZNF451, E2F7, PON2, CRY1, UBE2J1, SLC4A7, MEX3D, G2E3, CHST7, PTN, RORA, ENTREP1, RAC3, AMD1, SUMO2, GLYATL3, PDIK1L, BMP6, ATP6V0A4, TMEM204, ANKRD13A, TBC1D1, ENTPD8, MCFD2, SUZ12, RMI1, TLE4, ARMH4, EPHA2, CENPK, EIF4A2, PROM1, GAD1, ATG16L2, WNT16, DDX11, ZACN, HPCAL4, UBTD1, CDCA3, TET3, DSE, DCLRE1C, NDUFV2, UBE2B, CEP55, SLCO5A1, RNF38, KRT40, MCM10, DPYSL3, ANO6, ARHGEF39, HNRNPH3, ZBTB1, TGFA, ALDH1A3, FOXM1, FAM222B, SCNN1A, KLHL24, PHF6, ARHGEF10, DYNLT3, MDM4, INSIG1, LRP12, DR1, MCM7, MAN2A1, ASAH2B, ADM, TGIF1, ZBTB7B, TEDC1, ITGA4, RAB10, HMGB2, CLSPN, NCAPH, HP1BP3, BCL7A, SDC2, TOP1, MCMBP, RASD1, PLEKHD1, CHST1, C1QL1, SLBP, ITGB3BP, RAB20, F8, NAXE, TDRD12, TNFRSF1A, TTK, FBXO5, PYROXD1, MYO5C, VCPKMT, HECA, PEPD, CREB5, B3GALT2, CCDC150, MVB12B, SP4, POU2AF2, ALPL, SOX2, PAWR, TMEM256, GFRA3, IL17C, LYSMD3, SEPHS1, FLT3, CDK1, KDR, HELLS, JUN, CALB1, DPYSL5, TYW5, UACA, SGO2, TMEM200B, EXPH5, CPED1, NOTCH1, OARD1, ASCL1, RIPK2, ALYREF, HES6, SASS6, NRCAM, BARX1, PIGU, CSE1L, RBBP8, ICOSLG, CXCL8, TNFRSF18, SP8, NBL1, KIF14, CENPH, SCEL, SMC6, ZNF703, H2AZ2, CSRNP3, SEMA6A, PXYLP1, ZCRB1, AKTIP, POT1, FBXL5, CEP192, CENPE, STAMBP, SRGAP1, SPDEF, PLEKHA2, OR51E2, FBXO45, AUP1, LHFPL6, PCLAF, RMI2, C2orf69, CCNJ, TRAPPC3, PTCHD4, MOB1A, TMEM64, TMPO, PALD1, LYST, MYCL, KCNK6, RALY, IDI1, CADM4, CNIH1, ZC2HC1A, SGIP1, ASAP2, EXO1, RWDD4, ACAP2, RBBP4, CHML, TULP4, TRIR, LRP3, MTURN, DUSP8, SMYD2, PRICKLE2, USP1, DCAF4L1, IMPA2, RAB27A, PGAP1, GUCY1B1, DTYMK, CAPN2, KIF11, CKS1B, PHF8, CENPA, GJB1, GLRX2, TMEM47, NUP58, CCDC18, SH3GLB1, ANAPC11, DNMT3B, CHEK2, PHF10, ARL5B, RAD18, EIF4E3, GLO1, BET1, DDIAS, SKI, TIMP2, OCIAD2, NFYA, MCTP1, HNRNPF, P2RX2, AGAP1, RAB30, NRGN, POC1A, FKBP9, DLGAP5, RALB, KCND2, NELL1, PANK2, TUBB2A, SRSF3, PAQR8, B3GNT2, L3MBTL3, ZNF569, MSI2, TPM4, TNFRSF19, XKRX, LAMB4, SULT2B1, ZNF799, IPO11, MYH14, UBE2A, DNMT1, MCM3, TXLNG, LRRN1, RPA2, GEN1, SH3BP4, CDC7, KLHL41, HOMER1, ZNF367, STX12, SACK1F, PSAT1, BUB1B, BLM, YWHAG, EXOSC8, PUS7L, TUBB2B, BAALC, CDC25C, SACM1L, NDRG1, LHX5, ZNF850, HMSD, SKA2, RFC2, RPL39L, MTCL1, PSMG1, FABP5, LARGE2, UBTD2, MYL12B, ARL6IP6, THBS2, GPR152, SVIP, TMEM123, RANBP1, PFKP, MT3, JMJD1C, SACS, SLC25A40, KIF26B, RTKN2, ERI1, WDR62, PLA2G4F, TRIM36, DNAL4, MYB, ITGA6, BUB1, SIPA1L2, LBH, PAPPA2, PDAP1, TCF3, NEURL1B, RNF19A, RAD1, MIGA2, BLOC1S6, TUBA1B, EFHD1, ETF1, THUMPD1, FAM111B, ZNF706, FAM107B, FAM91A1, KIF18A, UBE2T, LAMA1, SMC1B, FAM89A, FANCD2, NEK2, GPR50, ECT2, SPOCK2, POLD3, TCF7L2, RND3, PENK, APOBEC3B, KPNA2, SV2B, KIAA1191, SOCS2, TRAIP, CERK, CHKA, CHAF1B, AURKA, RHNO1, TRPS1, PAIP1, SLC38A11, SYNJ2, NEIL3, DCK, PRPS1, AASDHPPT, MCM6, PIK3CA, MRPL48, MRPL42, GTF2E2, TERT, ENTPD1, SHISAL1, CAMK2N1, FAM32A, PGM3, PIP4K2A, C9orf40, PARP2, SULF1, MYBL1, DBF4, RBAK, CNTNAP2, EGR4, E2F1, CRACD, CDKN1A, PRR11, LRR1, CDC45, UBE2I, ARL6IP1, CRISPLD2, DCLK2, FHDC1, PREP, LRRCC1, HLTF, GLMN, GFOD1, STC1, ATG4B, TUBA1C, SH3KBP1, HAUS8, CSTF3, RAB11A, SHB, ATF3, SEPSECS, CLGN, REST, ZNF331, BRI3BP, GABRR2, KCNH2, CKAP2, HMMR, MAP7, AGPAT5, WASHC3, MANSC1, GTF2H3, SMCHD1, RIN2, P2RX4, SMS, MYBL2, WDR76, TMEM63A, BTBD1, PGM5, GCA, IFITM3, ZNF165, CEMIP2, FEN1, STXBP5, MED21, ANXA2, NEDD1, SOX4, SLC16A1, INA, HNRNPA0, ARPP19, GPRC5B, STRIP2, INHBA, PPP1R2, TEAD2, RAD17, MZT1, BNIP2, KLF13, DTX1, B4GALNT3, FGFRL1, POLA1, ALDH1A1, DEPDC1, COP1, WLS, DNAJC10, CD46, RCAN1, YBX2, CUTC, PRIM1, EZH2, LMO7, RFLNB, LPGAT1, SKA3, DUSP6, HK2, MRE11, CCNB2, CTSV, RAB17, GUCY1A2, CEBPG, SH3GL2, NUP37, CDH2, GGH, RHEB, SRP9, CCDC90B, PTF1A, NDUFB11, INHBB, SLC67A2, METRNL, DNA2, ESCO2, PGBD2, PAFAH1B1, DECR1, SOAT2, KATNA1, POLE2, NUF2, PIF1, ORC6, FKBP2, LEF1, PXDC1, HMGB1, TPST2, COL4A1, SKA1, MYH15, HMGN1, NOS3, IDH2, PHACTR3, LSM5, GSDME, GRAP, LRRC40, FANCI, RGS3, CEP135, ENTPD2, DEPDC1B, FGF18, BDNF, MBLAC2, ALG6, TNIK, ABLIM2, OLAH, RAD54L, PURB, SESN3, GALNT7, SPRYD4, CAVIN2, LZIC, SRRM4, ADA2, NUAK1, ATP1B3, GMNN, SPRED2, DCLRE1B, PLEKHA8, CEMIP, HPCAL1, LSR, SPC25, HACD3, ANLN, MMS22L, IGFL1, NDC80, LDHA, ARL4C, BARHL2, LGALS3, MFSD2A, KDM7A, SLC6A13, PPP1R15A, VASH2, SMOC2, JPH1, NDUFC2, FN3KRP, SLC6A3, SEMA3A, SIPA1L1, ATP5PF, WDHD1, PHIP, RUNX3, CMPK1, ARHGAP11A, DHRS2, ACAT2, TPD52, RBM4, SATB2, ASAH1, IGF1, AUNIP, ZMPSTE24, GFI1, GALNT2, EME1, DNAH17, SEC61G, ZNF644, SLC38A4, CPAP, THSD7A, H2AZ1, CACNA2D3, DUSP16, CKS2, TMEM243, ZDHHC20, GINS2, ENAH, SAMD4A, SKP2, TCIM, PDE7A, PDIA4, OSBPL8, MPHOSPH9, LRRC58, SLF1, FGFR1, FZD10, EXT1, DTWD1, CDKN3, RRM1, ACSS3, SSTR1, OR51G2, SERPINH1, SNRPF, TMEM237, HNRNPAB, CDCA8, RAD51, SIX1, MCM4, CBLN2, SLC35D1, PPIC, MRPL4, UBE2D1, BTAF1, TESK2, IQCN, CEP76, UHRF2, SLC7A11, RIPOR3, NPTXR, NREP, GPCPD1, MCM8, ONECUT2, RINL, PYCR2, MOB4, KATNBL1, HOMER3, SINHCAF, KRT15, TNFRSF12A, GADD45A, NKD1, TPBG, HIP1, VSNL1, FAT3, HYLS1, DIAPH3, GAS2L3, KIF4A, RNF227, NFKBID, CDKN1C, ZNF93, SLC25A34, CLDN1, TRPM8, GRHL1, SFPQ, NFIL3, CABP4, CGAS, RAD9B, USP37, ANKRD12, GJC1, THSD4, TONSL, HDGFL2, PADI2, RAD23B, PPIL3, YEATS4, PCSK9, CBX1, SAPCD2, TMEM51, OIP5, LAT2, TXNDC12, BUB3, NAB2, CREB1, PARPBP, LSM4, GPR37L1, CACNA1F, ZNF732, PRRG4, TACC3, MBNL3, IFT140, PPP1R14C, CPLX2, MIS18A, NFYB, SPIN1, VWA2, BAIAP3, FAM135A, STK17B, PLEKHA1, TSEN15, BRCA1, MZT2A, CDK2, METTL5, RYK, DENND4A, SLC38A8, FSTL5, PELI1, WWC2, INCENP, RAB5B, INTS6L, PLAAT3, DYRK1A, H2AJ, MCM2, CYB5A, GJA1, SLC17A5, CHEK1, CCSAP, PTPRM, DISC1, FANCB, TPM1, RNF103, MNS1, RNASEH2A, KCND3, TRA2B, RRM2, ADAMTS17, PCNA, LEMD3, SLC45A3, TEC, CD9, AKR7A2, BCHE, BTG3, BTG1, ASTN2, TMEM160, CENPL, ACTL10, CNTN4, UBA2, SELENOW, TREM1, SERPINB8, RFC4, PTGER4, KHDRBS3, KCNQ5, MORC4, PPP1CB, SLC15A3, GPSM2, PROX1, ID2, MAP7D2, SFXN3, RECQL4, PKHD1L1, TMEM106C, RASGEF1B, MALT1, CDCA2, SAT1, PTPRU, ELMO1, CENPW, CEP295, KRTAP5-1, MFHAS1, ABHD2, OPRD1, ACBD7, MAFA, MEIOC, RAI14, DONSON, ERVMER34-1, BCAT2, ENPP3, TBC1D5, SLC30A3, ANKRD22, SNTB1, PCP4, SMOC1, ICA1, TPX2, ZBTB33, PANX1, SMC2, RDH10, DCBLD2, ESYT3, ELMOD2, NUP155, NANOS1, SNX11, ARK2C, GRP, EIF1AX, LZTS3, RNF186, LAMA4, EYA2, SMIM13, TWSG1, ISG20, NCAPG, HMGXB4, NUDT14, FADS2, TBC1D4, SMC4, TMC5, GINS3, FOSB, CENPM, KIAA0930, CEP15, ABCD3, CCNB1, AURKB, GAB3, KIF18B, CDR2, TP53BP2, SKIL, BACH2, ATXN7L1, SEC63, PTGES2, PLA2G4A, PTHLH, HAUS1, ANKRD10, NAE1, BRIP1, SDR16C5, ETV4, GPR19, TRIM2, CDKN2B, GABRA1, PITX2, SHANK2, ZBED5, SKAP1, SIRAL1, FAAH, TUG1, PRDM1, PDIA5, RFC5, PIMREG, H1-0, CLPX, SCD5, FIRRM, RCCD1, NUDT1, CCDC14, G3BP2, NUSAP1, ST14, SOS2, ELF4, PHF5A, STEAP1B, ACYP2, ARHGAP29, REPIN1, ARL8B, RUMY1, TRIT1, KITLG, TFDP2, MGST1, TSHZ1, ZNF286A, CDKAL1, ITPKA, DPY19L1, TLNRD1, DSCC1, TICRR, XRCC2, GJB2, MAPK6, BRCA2, KCNH8, MSH2, CHAF1A, KCNG3, KLF9, MEX3B, CDCA5, ZNF695, COL3A1, KIF20A, KCNF1, HSPB1, EFR3B, MEX3A, BTBD6, RPA3, NOTCH2, RNF187, EFNA4, RIC8B, TMEM61, ANP32B, CDC25A, FSCN1, PPM1G, SLC6A18, LIN7A, SCN3A, GRK2, MKI67, TENT4A, NLRC5, PSMC3IP, KCNJ11, THEM5, FAM163A, SDC1, MT2A, GRIN2C, DERA, IGFBP5, ARL5A, FAM133B, AHNAK, AKR7A3, FAM111A, TLE1, DCAF17, EFCAB11, SPC24, KLK12, MOXD1, CKAP2L, FHOD3, ZBTB38, DNMBP, PRC1, PEX26, VAV3, ZNF510, MAP3K20, POLE4, EEPD1, TG, SPNS2, SNRPG, GNG5, HSD17B6, FERRY3, HTRA1, EMP2, NDUFAF5, FGFR3, TGFB3, MBNL1, SLC4A11, SHCBP1, ACVR2B, ANXA3, SLC25A24, ANTXR2, SACK1D, HES4, BIRC5, SLC25A48, SMIM31, PAN3, CARHSP1, MAD2L1, HAUS3, LRATD2, CTNNB1, CALCB, FUT3, HASPIN, CENPU, ASNS, SLC12A2, MAP4K5, SPCS3, ZNF598, TEX101, CAMK2B, SLC38A2, NEK3, HYCC1, EIF2AK3, DTL, RAD51AP1, GSTA2, TMEM170B, SPAG5, MYOF, MRGPRE, PRKRA, KCNN2, SEMA6B, NFIB, ZNF71, BTG2, KCNK1, ASF1B, GAL, PPP2R2B, PTGS2, ERFE, UBE2E3, LIMA1, LAMP3, ZNF121, DDT, CCNE2, ZWINT, AVIL, NR0B2, TBPL1, NOPCHAP1, TNFAIP3, FGD6, CARD19, TBX10, STK26, SHISA2, PLPP2, PCSK6, CBX5, GPR6, AOPEP, NUDT15, GNAI2, ANKS1A, AZIN1, MNAT1, SLFN13, GRAP2, S100A10, DHFR, IGFN1, DNAJC9, ZNF738, CR2, HAT1, PLD6, PTPN14, AOC3, PIGN, SEH1L, MPZL3, PRSS27, TMEM154, ATP10B, SLC11A2, FOXN2, LCN15, MACC1, RAB3B, BAZ1A, ZBTB14, ATAD2, PARVG, SYCP1, GMDS, CCNA2, PLEKHG1, MTFR2, KBTBD11, ZNF257, REXO5, EHF, SREK1, PBX3, MDGA1, MAK16, TMSB10, SUCO, KIAA1958, GAREM1, TCF4, GBP2, GTSE1, RASGRF2, HERC5, PLK4, ANP32E, EPHB2, KLF6, RAPGEF5, KIF5B, STMN1, DSP, ATP2C2, ZNF107, PAK2, PTBP3, ID3, C6orf141, MMP26, SNX24, CSRP2, B3GALT6, P4HA1, NPHS1, TMED5, IKBKB, WDFY4, MGME1, RBMX, CIT, ZWILCH, PHLPP1, PID1, LTF, KDELR2, KCNMA1, NEK6, TMEM125, CBFA2T3, FST, CCNYL1, SNAI1, CD59, ZMAT4, KIF15, DDX20, CHRNA9, RUMY2, STK32C, FRMD5, TMEM106B, GUCY1A1, NKAIN2, RBP7, MARVELD3, NOTUM, NRN1, LIN54, FLNA, GINS1, REEP3, SLC2A12, MID1, XIAP, ACOT7, E2F2, DEK, DEAF1, PSIP1, LRRC8A, PMAIP1, CDT1, ZNF714, TNFRSF10B, SH3YL1, HOXD9, SSX2IP, TP73, MSH4, TMEM97, TRIM59, PITPNM2, KIF2C, VWA5A, RUNX1, ASPH, SMN1, MASTL, XKR4, BEGAIN, SEPTIN10, SUV39H2, TMEM62, CXCL1, GPN3, C1GALT1C1, DESI2, AGPAT3, GALNT18, DMPK, KANSL2, TWF1, HPSE, CNTFR, TFDP1, HDIP1, PRKAA2, AIDA, NAV2, SERPINI1, MAF1, FEM1C, PDE2A, PCGF5, SIAH1, TRIP13, OSBPL5, NETO2, TRPV3, FAM13A, LARP1B, FAM149A, FAXDC2, CDKN2C, EGR1, SERTAD1, NDC1, BRIX1, SOX11, NARF, ING3, ZMIZ2, CAPN8, NECTIN1, PAFAH1B3, TEX2, DAAM1, GRM8, CIP2A, OXCT2, CAVIN3, SLC25A30, IQGAP3, KAZALD1, SLC12A7, ZNF43, BROX, MELK, AXIN1, DMBX1, CHN2, F11R, FBLN7, FAM76B, CALM2, SNX5, C3orf70, SGO1, SAXO5, PIM1, MARCHF3, SEMA3C, FBXO48, TCHH, SC5D, MMP10, TEX15, CENPI, TTC9, CHL1, ZNF195, MGST3, ATF5, ARPC5, TUBB6, INPP4B, ASPM, NEMP1, CCND2, NES, NABP1, GDA, POFUT4, MTBP, C6orf120, RESF1, ZNF92, EIF5, DNAJB11, SERTAD4, SOCS3, SLFN11, CDC23, CALCA, ZMIZ1, FBXO32, JAG1, MPZ, CCDC85B, TMEM80, FAM178B, NOTCH3, CEP43, CDC6, RACGAP1, RASSF3, ITPRID1, FUCA2, ANKRD52, PTTG1IP, LAPTM4A, ISL2, GPT2, HSBP1, MEX3C, RASSF8, DLL3, NACC2, SCN7A, DUSP10, ZNF511, TM7SF3, COL4A2, ATG9B, UBE2S, SNCB, SYNE2, MTHFD2, XXYLT1, TOPBP1, SLC39A6, MYL12A, PHYHIP, LUC7L2, TMED7, LMX1B, TMEM258, TENT4B, IL17RB, GATA2, RECQL, ALDH7A1, SLC20A1
